Paper: PMC12102002
Gene lists read by software from the paper's tables and supplementary files (Rummagene). Names were converted to human gene symbols, whatever the organism studied; row order is not kept.

Column: 11914_2025_Article_915.nxml-Table_1-Approach
Genes (6): CCN2, CCN1, CCN3, CCN5, CCN4, CCN6
